Gene lists read by software from the paper's tables and supplementary files (Rummagene). Names were converted to human gene symbols, whatever the organism studied; row order is not kept.

Genes (1053): KRT5, MED27, KRTAP10-8, SHC3, RPS18, AKAP5, STX1B, FRS2, RANBP9, MAPK1, MED7, TFDP2, ARPC4, YY1, KRTAP19-1, KRTAP9-9, KRTAP19-7, UPF2, RUNX1, SPRR1A, KRTAP3-2, PSME2, ACTB, SCN4B, AP2A2, H2AZ1, ARPC1B, EIF4G1, NFASC, RPL35A, SHTN1, ANK1, LPL, KLK8, PAK3, RARA, KMT2C, DRAP1, SLC2A2, RPS12, RPL15, MEF2A, KRT2, RPL12, KLK12, PPARG, HOXC4, RPS14, RPS6, CDH2, MYL9, FOXA3, KRTAP10-2, LAMC1, KRTAP19-3, TYROBP, SEMA4A, HSPA8, LYN, RPS19, GSK3B, RPL3, MAML2, KRT36, SPRR2D, SRGAP3, CELA2A, PTPN11, RPS4Y2, SCN2A, PSENEN, MED14, EED, KIF4A, AP2S1, LEP, LHX4, KRTAP4-7, RPLP1, PRKCQ, CACNG3, POLR2F, H2BC4, PPL, MED16, CDH15, EPHA6, PRDM14, MED21, RPS6KA2, PLXNA4, H3C1, MMP9, KRTAP21-1, RPS2, RFX6, CACNA1C, PRKACA, H2BC1, EPHB4, SEMA6A, CRIPTO, ITGB3, SCN3A, RPS15, PSMA7, DOK6, KMT2A, POLR2L, KRTAP12-3, PML, CRIPTO3, KRTAP10-5, MYB, RASA1, PSME4, PIK3R3, RPL27, COL4A3, RPL18A, KRT13, PSMA6, ADAM23, HOXA4, NRP1, ABLIM2, LEFTY1, MED17, RPL10, IAPP, RPL23, MMP2, STAT3, EPHB2, PLXNA2, MED13, AJUBA, NCOR2, MAPK11, KRTAP1-3, PLCG1, POLR2B, KMT2D, UNC5C, RPS9, SREBF2, KRTAP3-1, RPLP0, LCE4A, LGI2, ETF1, NRAS, ROBO3, KRTAP2-1, RPL34, UPF3A, KRTAP4-6, DLG1, PKNOX1, DOK5, SCN1A, RGMB, PSMC3, RPS17, IVL, CTNNA1, TGFB1, KRTAP1-5, COL9A3, MYF6, KRTAP10-4, ONECUT1, KRTAP2-3, PSMD7, CAP1, NELL2, FLRT3, UNC5D, KRT78, PSMD11, UNC5B, DNM1, FOXD3, NCOA1, LELP1, KRT18, LCE3B, LCE3C, KLF5, AKT1, KRTAP4-8, KIF4B, HOXA1, ADIPOQ, PRKACG, GSC, DEK, KRTAP10-3, KRTAP4-11, H2BC17, MAP2K1, POLR2I, FLI1, KRTAP6-3, SPRR2E, RPS25, CD24, KRTAP5-3, LGI1, SH3KBP1, ANGPTL4, NR5A1, LGI4, DAB1, FARP2, PSMA3, SCN10A, KRTAP27-1, SEMA7A, LAMB1, TRPC6, KRTAP22-1, IRS2, H2AC6, LIPN, AP2M1, CACNA1S, MED29, NCK1, PSMA8, KRT34, KRTAP3-3, PSMD10, PAX4, LCE2A, GRIN2B, EFNA3, KRTAP10-1, KRT23, KRTAP13-2, KRT8, DKK1, RPL36, PRKACB, HJV, KRTAP2-2, PRKAR2A, LCE1D, RPS24, HNF4G, MAML3, SIAH2, NKX2-2, MAGOH, NUMB, AP2B1, RPS6KA1, LGI3, PIAS2, FOXA2, KRTAP4-4, SPTBN1, ARPC2, LCE2B, MED8, PLIN1, LAMA1, ARPC1A, DSC3, H2AX, SPRR2A, RPL10L, KRT25, GIT1, PSPN, SUZ12, MED22, KRT14, MED1, KRT74, SPTB, LCE3E, GAB2, H2AC14, CNOT9, MAPK14, CACNA1I, PSMA4, CNTNAP1, RPS21, SCN3B, DOK1, NCSTN, PTPRC, KRTAP4-2, CACNG4, KRTAP5-6, CSTA, LIMK2, KRTAP4-9, PSMC4, CAPN1, KRT37, ITGAV, MAPK7, SPTBN4, ARHGEF12, KRT6A, PDLIM7, PIK3R1, VAV3, NTN4, MYH10, KRTAP29-1, NGEF, MAPK13, RPL3L, AKT2, RPL17, ZNF335, RPSA, GCK, TRPC7, KRTAP4-3, RPS16, COL6A5, PSMB2, MAP2K2, ITGA9, RPL29, RPS27A, KRTAP5-10, KRTAP10-11, SMAD4, SEMA5A, HDAC3, CDK4, TREM2, VASP, HOXD3, CDC42, WASL, NCOR1, KRTAP10-6, ALCAM, LCE2C, KLF4, CSF3R, MED31, HIF3A, RARG, RARB, PCK1, UBB, KAT2A, VLDLR, LIN28A, MAPK8, RPL9, GAB1, MYH9, CEBPB, ASH2L, HSP90AA1, RPL4, KRTAP5-11, COL6A2, DSCAML1, PKP2, H2AC7, PAX6, MAFA, MSN, KRTAP21-2, RPS3, ENAH, FAM120B, MED30, UBA52, AKT3, NEO1, KRTAP20-2, HSP90AB1, HOXD4, EPHA1, FURIN, GATA6, WDR5, KRT12, CARM1, LEF1, ZIC3, SPTA1, KRT31, MEF2B, HOXA2, KRTAP5-7, PTK2, GAP43, RPL32, CACNA1D, RPS6KA5, PPARGC1A, MYH14, PSMD6, NANOG, CACNA1H, PAGR1, RPS28, H2AJ, NTN1, PSMB1, DSG4, POLR2D, FAU, CER1, CBFB, SALL1, POLR2H, KRTAP8-1, ARHGAP35, PSMB9, EFNA1, ISL1, KRT3, PCSK6, KRT7, EPHA3, EPHA10, RPS10, ROBO1, LHX3, SNW1, RPL7, MEF2C, CNTN1, ZNF467, LCE3D, MED11, PKP4, MAPK12, ACVR2A, SCN5A, KRT81, ZSWIM8, SOX2, PSMD9, LEFTY2, TRPC3, NODAL, ADAM22, TBL1XR1, CACNB1, GRB7, RELN, ST14, DPYSL3, POLR2E, SEM1, RXRA, ANK3, APH1A, EGR2, MYOD1, DNM3, CACNB2, RPS7, DAG1, RPTN, POLR2A, MED20, NCAN, SLIT2, MED24, SHANK3, H4C1, SDCBP, H2BC11, SIAH1, MED25, COL6A6, PAK1, CAP2, ACTR2, H2AC18, RAP1GAP, NFKB1, H2BC26, FABP4, RET, KLK14, CD36, PLXND1, KRTAP11-1, KLK5, RPL14, TCF12, RPL31, ARHGEF11, CDH4, SCN1B, ADAM11, KRT16, SLIT1, HOXB1, MED26, PAK6, EVPL, GSPT1, KRTAP6-1, KRTAP10-7, CAPNS1, CXCL12, RBX1, PSME1, PRKCA, RPS8, PI3, MSI1, NRP2, NOTCH1, MAP2K6, EP300, TNF, GATA2, LYPLA2, KDM6A, RPL23A, SMAD3, KRT24, FES, KRTAP12-1, TRPC5, KALRN, KRTAP9-7, KRTAP2-4, SEMA3A, KRTAP1-1, PSME3, KRTAP19-2, HNF1B, PFN2, TRPC4, SPTAN1, NCAM1, EGFR, RPL41, SEMA3E, KRT6C, RPL18, PSMD13, RPS6KA3, RHOC, H2AB1, NTN3, NR6A1, KRTAP19-8, RPS26, AGRN, PERP, SCN8A, RGMA, KRT28, KRT27, ELOC, ITGA10, RPL39, MEIS1, SPRR3, PSMD1, KRT72, YES1, KRTAP23-1, PSMB7, MED13L, SRGAP1, MED4, TCF3, CEBPE, KRTAP26-1, CREBBP, EPHA4, LCE1A, DPYSL4, POU5F1, ITGA1, KAZN, PPARA, PITPNA, TBL1X, KRTAP4-5, CHL1, CHD9, TGM5, ROCK1, KRT71, NRCAM, POLR2G, ROCK2, PAXIP1, CLASP1, GRB10, EFNA2, CLTA, RPL37, KRTAP10-12, CTNNB1, LCE5A, NCBP1, RPL28, KRT73, SCN2B, H2BC15, PLXNB1, LCE1C, PSMD12, DSP, KRTAP5-9, RPL8, KRT33B, ABLIM1, KRT33A, NEUROD1, HOXB2, H2BC14, LCE6A, H2BC21, VAV2, KLK13, CNTN6, ST8SIA4, KRT15, CACNB4, KRTAP5-8, KRT19, SPINK9, RHOB, FLG, DOK2, RPS6KA4, CSNK2B, ARTN, SPRR2F, HES1, CLTB, MEF2D, CLASP2, EZH2, ACVR2B, HHEX, PAK2, TRPC1, PRSS8, PSMA1, H3C15, NR5A2, KRT20, RPS27, KRTAP17-1, KRTAP24-1, RPS4X, CACNG2, NCK2, PSMF1, USP33, SPINK5, TRIO, DSG1, HNF4A, RBBP5, ITGB1, ADAM10, KRT85, FOXP1, PKP3, RPL5, TLN1, ANK2, PIK3CB, DOCK1, DAND5, LCE2D, RPS15A, RPS29, PSMC6, SALL4, E2F1, COL4A2, ITSN1, ABL1, ITGA2B, EPHA5, RPS6KA6, KRTAP16-1, SLIT3, RPL6, DCC, MED23, CLTC, EPHA7, KRTAP12-4, CXCR4, MED19, H2BC12L, TIAM1, PTF1A, APH1B, KRTAP9-3, KRTAP5-2, THRAP3, KRT77, RND1, CDK2, RHOA, KRTAP9-2, GDNF, DLG3, KRTAP9-8, POLR2J, SPRR1B, NCOA2, H2AC4, CD72, MED18, JUN, KAT2B, ITGA2, KRTAP9-4, RPL21, PSMD4, SLC2A4, RPL22, CFC1, PBX1, PLXNC1, INS, PSMB8, KRT17, GDF1, LCE1F, TGM1, RPL13, SPTBN5, PSMB3, LIPM, SPRR2G, MYO10, CDK8, GRB2, GPC1, LHX9, KRTAP9-1, RELA, COL9A1, PABPC1, RBBP7, CTNNA2, H2BC9, MYH11, CACNA1G, KRT75, PSEN2, ST8SIA2, H2BC5, EOMES, NCOA6, HOXB4, EFNB1, KRTAP1-4, PSMB4, RPL36AL, KCNQ3, PSMA2, NKX6-1, SPAG9, TGS1, COL4A5, SEMA4D, FOXO3, ELOB, CDK5R1, KRTAP19-4, UBC, CDK5, KRT39, HRAS, EPHA2, DLG4, CNOT6, RPL11, RPL24, KRT35, PIK3CD, EBF1, PSMB5, RPS13, KRTAP9-6, DSG2, KRTAP20-1, KRTAP10-10, HOXA3, UPF3B, FGFR1, SOS2, DSG3, RPL35, MED9, PLXNA1, H2AZ2, PKP1, ARPC5, AP2A1, TCHH, CDSN, TSC22D1, KRTAP13-1, PSMD8, AGAP2, MYOG, MYF5, RPL26, EFNB2, EIF4A3, ACVR1C, ARPC3, PSMC1, DSC2, RPL10A, PSMC2, KRTAP25-1, SCN9A, DNM2, LCE3A, SOS1, ITGA5, NEUROG3, ONECUT3, H2BC3, RPL26L1, DOK4, EVL, CACNG8, PFN1, EFNB3, KRAS, DSC1, CUL2, RPS3A, PIK3CA, RPS4Y1, KRTAP15-1, GFRA2, CREB1, CLTCL1, NRTN, SREBF1, KRT10, IL6R, LIPJ, RPL27A, ABLIM3, CASP14, CCND3, CDX2, PSMB6, SCN7A, COL6A3, WNT10B, KRT40, MYC, SPRR2B, MAPK3, KRT76, ADIRF, ARHGAP39, CTCF, GSPT2, KRTAP10-9, GFI1, PAK5, MAML1, KRT9, SPTBN2, RAC1, EPHA8, DSCAM, SRC, RPL39L, KRT84, RPS11, FGF2, HNF1A, PAK4, RPS5, KRTAP19-5, KRT1, PSMA5, ACTG1, PSMC5, DCX, NCOA3, RPL37A, LHX2, LIPK, FOXH1, KRTAP21-3, FGF10, KRT83, MED10, PTPRA, LDB1, EZR, COL9A2, CCNC, H3-3A, MED6, LCE1B, RPL19, COL4A4, JUP, KRTAP6-2, UNC5A, DPYSL2, PLXNB3, MED28, POLR2C, FOXO1, KRTAP13-4, CSNK2A1, SCN11A, RPL36A, RPL30, RPS27L, H2BC12, RPL38, RPL22L1, NR2F2, ERBB2, H2BC13, KRT26, PLXNA3, MED12, MYL12A, KRTAP5-5, ACVR1B, CACNB3, MAMLD1, PPP3CB, COL4A1, PSEN1, SPINK6, ABL2, HELZ2, DPYSL5, RPS23, CEBPD, MYO9B, EPHB6, KRT4, MET, BOC, CDKN1A, KRTAP4-1, PSMD14, SDC2, RPL13A, FYN, ARHGEF7, BNIP2, DPPA4, RPS20, MAFB, CRMP1, PSMB11, SPI1, KRTAP5-1, PSMD2, INSM1, GFRA4, EFNA5, KRTAP13-3, TFDP1, MAGOHB, ARHGEF28, SEMA6D, MYL12B, PCGF2, WNT1, KRTAP12-2, SH3GL2, CASC3, SHC1, KRT86, CSNK2A2, KRTAP5-4, KRT32, ZNF638, GFRA3, CFL1, EPHB3, EFNA4, ACTR3, PSMB10, TCF4, PKLR, CNTN2, RNPS1, NCBP2, MYL6, CDON, KRT6B, RPL7A, L1CAM, RBPJ, KRT38, GFRA1, COL6A1, RPLP2, HOXD1, PSMD5, PSMD3, RRAS, RBM8A, GRIN1, TAL1, EPHB1, KRT82, HOXB3, H2AC20, POLR2K, RDX, MED15, SRGAP2, EPAS1, SCN4A, SMAD2, KRT79, KRTAP19-6, LCE1E, KCNQ2, PIP5K1C, RBBP4, PDX1, CDK19, SMARCD3, CEBPA, PIK3R2, ZSCAN10, LIMK1, STX1A, KRT80, ROBO2, PRNP
Column: 12864_2021_8126_MOESM4_ESM.xlsx-DevelopmentalBiology-Developmental_Biology

Genes (66): ICAM3, ITGB5, ITGB7, ITGB3, FGG, FGA, KDR, CDH1, THBS1, ICAM2, COL9A2, ITGA10, ITGAL, ITGA2, ITGA4, ITGA9, MADCAM1, AGRN, CD47, COL4A2, COL23A1, BSG, CD44, VCAM1, ITGA8, IBSP, TNC, ITGB6, ITGA2B, ITGB2, COL4A4, COL4A1, ITGA11, ITGA5, FN1, ITGA3, COL13A1, FGB, ITGA6, JAM2, COL18A1, COL9A1, VTN, COMP, COL9A3, JAM3, ITGAM, ITGAV, ITGB8, ITGAD, ICAM5, SPP1, COL4A3, ICAM1, COL16A1, ITGAX, HSPG2, ICAM4, LUM, FBN1, F11R, ITGA7, ITGA1, ITGAE, ITGB1, PECAM1
Column: 12864_2021_8126_MOESM4_ESM.xlsx-IntegrisCellSurfInteraction-Integrin_cell_surface_interactions

Genes (912): TAT, OXCT1, ADH1B, GABRA3, MT-ND2, BAD, ACOT7, ADCY1, SLC27A4, ITCH, SMARCA2, BCKDHA, ACTL6B, ACADSB, POLR2D, HSD17B8, ALDH3A1, MCAT, PLCB3, TECR, NFKB1, RHEB, KRAS, PFKL, ABAT, AGXT2, ATP5PO, NDUFV2, FABP2, NAE1, LDHAL6B, NRF1, MAPK12, CACNA1S, LDHC, ACSF3, ALDH1B1, FADS1, TPM4, ACTG1, CASP9, DNAH6, GCSH, BACE2, POLR2L, CREB3L3, UQCRFS1, CDK5R1, PIK3R3, FASLG, IDE, NDUFA6, UQCRC1, APH1A, EHHADH, NDUFA9, PYCR3, AKT1, ARID1B, DNAH10, ALDH3B2, IKBKB, DRD1, OTC, G6PC1, CBS, CREB5, COA6, APAF1, NDUFAF3, HDAC2, NDUFV3, ATP5MF, SMARCB1, MCEE, HAGH, UBE2L3, UBE2J2, NDUFC2, ACO2, NRAS, GPX7, MECR, UQCR11, ATP5F1C, HACD2, PPP3R1, COA4, MAT1A, PRKAG3, NDUFB1, GNB2, EIF2S1, DNAH3, RXRB, TBP, MT-ND4L, TBPL1, SLC25A31, ATP12A, KCNJ6, MT-ATP8, DLST, TGM2, AGXT, GRIN2A, NAGS, HIBCH, COX15, CD36, TALDO1, COX20, NDUFA5, CDC42, SCD, PAH, HRAS, ATP2A3, ATP6AP1, ANGPTL4, DNAH9, COXFA4L2, MTHFR, OXCT2, G6PC3, GABRG1, AKT2, RPS6, POLR2J3, ABHD14A-ACY1, PLCB2, UBA1, SOD2, ADIPOR1, BAX, SEPTIN5, CACNG1, ACSL1, NDUFAB1, UQCRHL, GABRD, TSC2, CACNA2D2, ENO2, NDUFB4, PLIN4, PKLR, NDUFS3, ELOVL6, ATP6V0D1, SLC17A6, GABRP, MYL3, GSK3A, GNGT2, PLTP, SOS2, MINPP1, ELOVL1, ELOVL2, SMARCD3, POLR2E, ATP1B2, RCOR1, FABP5, SNCAIP, LPL, NDUFA8, ACOT1, DNAH7, PLCB1, ACYP2, SMARCC2, SMARCA4, IDH2, PPT2, TKTL1, EP300, ATP5ME, GNG11, CDK5, PCK2, INSR, TSC1, ME2, GRIN2D, SLC32A1, CASP12, NDUFAF6, PLIN5, SUCLG2, SMARCD1, GPX2, HTD2, CALML4, DRD2, PARK7, POLR2K, GLO1, BID, CAPN1, PCCB, GRIN2C, GABRG2, SLC27A5, UQCR10, PIK3CA, FABP4, HTRA2, PIK3R1, SLC18A2, DPF1, FBP2, NDUFB8, TNFRSF1A, DNAH11, PPT1, UBC, ALDOB, MDH1, SLC17A8, HK3, ELOVL5, ME3, RAC1, PPA2, MT-ATP6, ATP6V0E2, MT-CO2, PIK3CB, CASQ2, DNAH1, GRM1, PRKG2, GK2, ADH1A, ATP5MC2, ITPR2, PCK1, GCDH, MAPT, PHGDH, GCK, ACTB, COX7B, BCAT2, NDUFAF5, ATP6V0E1, COX4I2, ATP6V1G2, SLC8A1, APOC3, DNAH5, FGF21, NOS1, DBT, AACS, CALML6, ACADS, HMGCLL1, UBE2G2, ATP1B1, GNG5, CACNG5, NDUFC1, PFKP, KCNJ3, GRIA3, COA1, ATP1A4, DNAL4, THEM4, ATF2, LEPR, PRKAB2, CPT1A, TNF, SLC27A2, SDHC, FAAH, SORBS1, NDUFA13, ACAA1, COX6B1, RIMS1, ABHD6, COX17, CYP7A1, SUCLA2, CACNG8, MAT2B, AP2S1, SLC25A6, PCCA, AFMID, COX5B, SLC9A1, HAP1, GNG3, MTOR, RELA, DNAI2, NDUFS4, GRHPR, GPX1, CALM2, PIK3R2, CS, MT-ND4, MAPK1, PPP3CC, GNAS, APP, NDUFV1, MLXIPL, COX7C, CACNA1A, GNB1, MAP2K3, CNR1, CACNA1D, GPX6, TPM1, POLR2F, PLIN2, ACACA, ATP2A1, APOA1, ATP1A3, GNAQ, CEBPA, ACTC1, CREB3, ADAM17, DPF3, CALM1, ENO1, PFKM, COX6C, CXCL8, ACLY, IFT57, AP2A2, AP2M1, MMP1, LRP1, RYR2, FABP7, GABRR2, TNNC1, CACNA1F, RXRA, POLR2I, CPT1B, FH, CACNA2D4, ATP5MG, SREBF1, RPS6KA6, HADHA, PPARA, UQCRH, JUN, BDNF, HAO2, COX8A, CYP27A1, ADCY2, ACADVL, PRPS2, SLC27A6, TAF4B, LIPE, PRKAB1, CYCS, GABRA2, BBC3, GNB4, MAPK13, ACOX1, GPT2, SLC25A4, IDH1, GOT2, TPI1, FADS2, MT-CO1, ATP5F1E, PRKCB, OLR1, IL1A, GNG4, PPP3CA, UBE2G1, MCCC2, NDUFA3, PRKAG2, ATP6V1G3, ASPH, GABRA1, IDH3B, AQP7, PSENEN, GNB3, TGFB1, COX6B2, MAPK8, HACD3, ALDH2, CACNG4, BACE1, MAPK10, LEP, LDHB, RPE, ACYP1, MAP3K5, MCCC1, CAPN2, ATP4A, CLTB, ADCY7, APOA5, DDIT3, COA3, IDH3A, TAF4, CLTC, APBB1, RXRG, GSK3B, MT-CO3, POLR2G, GRM5, PGP, GABRR3, NCSTN, FXYD2, PNPLA2, NDUFA2, NR1H3, AMT, ECI2, ATP5PF, MAPK14, PSEN2, PSAT1, HIBADH, GRIN2B, MAPK3, PRKCA, DCTN4, ATP6V1H, CASP7, MMUT, MT-ND3, ADCY9, POLR2A, LRRK2, SLC8A3, TRDN, GABRA6, ATP6V1E1, GABRB1, PPIF, PRKAG1, GPR37, COX4I1, ADH4, UCHL1, TKFC, ATP1B3, GABRA4, ALDH18A1, IL1B, SOCS3, ACACB, GPX8, ACOT12, COX6A1, TKTL2, ACAA2, HMGCS1, HK2, AP2A1, PSPH, AOX1, KLB, ATP6V0B, FABP3, GLUD2, GNG13, POLR2J, CACNA1B, GRIA4, IRS1, GAPDH, GCG, ACAT2, ALDOA, CACNB1, MME, DNAH14, CACNG3, ENO3, APH1B, ATP5PB, ATP5MC3, ADH1C, PRKN, ADRB3, HYI, ADCY3, MLST8, GNG10, AKT1S1, SIRT6, ATP4B, PPP3CB, APOA2, PPP3R2, NDUFS5, ACO1, TP53, KDM1A, DCTN1, ACAT1, VDAC2, CYC1, ADPGK, PRKAA2, HK1, CPS1, PRKACB, PRKAA1, UCP1, GNAO1, ADCY10, UBA7, TBPL2, ACOT2, DNAL1, NAPEPLD, TNNI3, RPIA, NDUFS1, ARID1A, PLCB4, SHMT1, GNAI3, CAT, NDUFS6, ASL, ATP1A2, NDUFA10, SOD1, COX7A2, LHPP, INS, BCAT1, ACSBG2, HADH, NDUFC2-KCTD14, DNAH12, CREB1, KDM3A, PGLS, PDHA2, FGFR1, CALML3, NDUFB9, GPX3, SMARCC1, VDAC1, SMARCE1, HOGA1, RPS6KA3, ALDH7A1, POLR2C, OXSM, LDHA, ATP6V1C1, DAGLA, RPS6KA1, CREBBP, HMGCL, ADIPOQ, MLX, RTN3, IRS2, GPI, PPA1, GNAI1, MAPK9, SDHB, BCL2L11, PIK3CD, ACOX3, ELOVL4, NDUFB6, KDM3B, PGM2, CREB3L2, SLC8A2, FASN, NDUFB3, COX7A2L, CREB3L1, ZNF516, ARG2, ATP6V0A2, MT-CYB, ACAD8, ACSS2, CREB3L4, MT-ND5, SLC25A20, CASP8, MYL2, NDUFB7, COA5, RPEL1, RPS6KB1, ELOVL3, FRS2, AADAT, ALDH1A3, FAS, CLTA, COX10, COX6A2, GNAI2, UQCRC2, ERN1, SHMT2, ATP6V1C2, SDHA, ALDH9A1, GABRR1, ALDH3B1, ITPR1, BMP8A, COX5A, H6PD, NPR1, GOT1, SIN3A, DAGLB, CACNB2, PRKACA, COX18, NDUFA12, SLC25A29, ADCY6, PPARGC1A, MAT2A, PGAM2, SP1, GLUD1, GRB2, AKT3, FABP6, ASNS, NDUFAF1, SDS, CACNB3, DNAH17, PGM1, ACSS1, ATP1B4, MT-ND1, ACADM, PRKACG, NDUFB11, COX14, RPS6KB2, GABRB2, AP2B1, NDUFB10, ASS1, MDH2, RTN4, COX8C, COX7B2, COXFA4, TH, PGAM1, NDUFA7, POLR2H, ACSL4, NDUFB2, GNG12, CACNG6, CACNG2, TKT, UQCRB, ATP6V0A4, NDUFA1, ELOVL7, ATF6, PYCR1, COX11, ACOX2, HMGCS2, HDAC1, ACSL6, MT-ND6, ADCY4, ATP6V0C, ATP6V1B2, NDUFAF2, ALDOC, IDH3G, GABRQ, ACTL6A, ATP1A1, PC, MYH7, ATP6V1A, ECI1, ARG1, CALM3, SLC6A3, PPARD, GABRE, PGAM4, PDHA1, HSD17B12, GPX5, FABP1, UBB, IL6R, PINK1, HRC, DNAH8, ADCY8, MLXIP, EIF2AK3, ADAM10, AUH, GLUL, PRPS1L1, HTT, IDNK, GNAL, DNAH2, SCP2, SNCA, TRAF2, HAO1, COX16, CYP4A11, SCD5, CPT1C, ITPR3, GALM, GRIA2, SOS1, POLR2J2, PDHB, ECHS1, MAPK11, COX7A1, MTR, ACSL3, PRKCG, ATP5MC1, SDHD, PKM, ESD, NDUFAF4, PDPK1, CACNA2D3, GNG8, ME1, TPM2, CYP8B1, ATP6V1B1, THEM5, CTH, ADH7, CACNG7, CACNA1C, MAP3K11, MYL4, XBP1, PLIN1, MYH6, GNG7, LDHAL6A, ATP6V1D, NDUFAF7, SMARCD2, GABRA5, SLC9A6, CASP3, GNGT1, OGDH, UQCRQ, PGK2, NDUFB5, FADD, ADH6, HKDC1, CACNA2D1, ATP5F1A, HIP1, UBE2J1, ATP6V0A1, TCIRG1, ATP5F1D, ACSBG1, KCNJ9, SLC18A1, GNG2, IL4I1, NPPB, CLTCL1, ACSL5, BPGM, APOE, ENO4, NDUFS2, DLAT, TPM3, IVD, CBR4, DNALI1, CPT2, NDUFS7, GK, BCKDHB, HSD17B4, RYR3, OGDHL, ATP6V0D2, PSEN1, DLD, DNAI1, FBP1, GRIN1, DCTN2, PRKG1, NPPA, G6PC2, ATF4, ACOT4, SLC17A7, CYP2E1, RPS6KA2, ALDH3A2, DLG4, GAPDHS, PPARG, HSD17B10, ALDH6A1, SLC25A5, KCNJ5, SUCLG1, COA7, NDUFS8, PYCR2, SDSL, GLYCTK, ATP6V1E2, GRIA1, GABRG3, HACD4, CALML5, LDHD, VDAC3, AKR1A1, CYP4A22, ATP6V1F, CACNB4, GPT, ACADL, COX19, TFAM, NDUFA11, ADIPOR2, ATP2A2, TNNT2, GNB5, HADHB, GLDC, GABRB3, ILK, RPTOR, REST, MGLL, ATP5F1B, PTGS2, IL6, BMP8B, HACD1, PGK1, ATP6V1G1, PRPS1, PGD, ADCY5, UBE2L6, DBI, ADORA2A, SLC27A1, ATP5PD, POLR2B, ADH5, ACY1, RGN, PRDM16, G6PD
Column: 12864_2021_8126_MOESM1_ESM.xlsx-PrFATésBATLASközösPath-913KEGGUniqCommonPathProFATBATLAS_genes
Caption: to those pathways that were enriched for both BATLAS and ProFAT were collected (Fig. **1**)  Additional file 1. KEGG pathway analyses of the BATLAS (98 genes), ProFAT (53 genes) Brown marker-genes. Excel working sheets (.xlsx) show the annotated proteins for the enriched pathways based on KEGG database

Genes (171): NDUFB10, TNFRSF1A, NDUFA9, CALM3, NDUFS3, NDUFS2, CASP3, NDUFA11, CASP9, UQCRFS1, COXFA4, ERN1, ITPR1, APBB1, MAPK3, COX7B, PPP3R1, NDUFB7, MME, MT-ATP8, COX7B2, ATP5F1D, NDUFV2, ATP5MC2, CALM1, NDUFC2, NDUFA7, MT-CO1, COX7C, ATP5PF, SDHD, GSK3B, COX5A, NDUFB3, NDUFV1, MAPK1, BACE1, UQCRC2, NDUFAB1, PPP3CC, PLCB1, NDUFA3, EIF2AK3, NDUFB4, RTN3, NDUFB2, CYC1, MT-CO2, NOS1, MAPT, COX7A1, FAS, CASP12, CALML4, APH1A, IDE, GNAQ, CDK5R1, PSEN1, ATP5PD, ATP5F1A, CYCS, APH1B, APAF1, GRIN2A, ATP5F1E, ITPR3, GRIN2C, ITPR2, PSENEN, ATP2A1, MT-CYB, UQCR11, TNF, IL1B, NDUFA1, NDUFS4, NDUFS6, ATP2A3, NDUFA2, NDUFB8, CALML3, NDUFV3, NDUFA6, NDUFC2-KCTD14, COX6B1, COXFA4L2, PLCB2, BID, GRIN2B, UQCRHL, APP, NCSTN, CASP7, NDUFS7, ADAM10, NDUFB11, CALML5, COX4I2, CACNA1D, COX4I1, RTN4, ATP5PB, RYR3, CALML6, ATP5MC3, NDUFB1, PPP3CA, ADAM17, SDHB, COX6B2, SDHC, BAD, NDUFA13, COX5B, COX8C, NDUFB9, UQCRQ, SNCA, COX8A, LPL, ATF6, NDUFS8, HSD17B10, LRP1, NAE1, ATP5F1C, CALM2, COX6A2, NDUFA10, COX7A2, PPP3R2, CASP8, NDUFB6, COX6A1, MT-CO3, PSEN2, COX7A2L, BACE2, NDUFA5, CACNA1C, PLCB4, SDHA, NDUFB5, PPP3CB, GRIN2D, ATP5MC1, NDUFS1, GRIN1, NDUFC1, CAPN2, ATP2A2, MT-ATP6, CDK5, APOE, UQCRH, UQCR10, PLCB3, ATP5F1B, NDUFS5, CAPN1, NDUFA8, UQCRC1, UQCRB, ATP5PO, NDUFA12, FADD, CACNA1F, COX6C, CACNA1S, GAPDH
Column: 12864_2021_8126_MOESM1_ESM.xlsx-Alzheimer_s_disease-Unnamed_1

Genes (142): ATP5F1A, COX7A1, NDUFB9, COX7A2L, COX4I2, SNCAIP, NDUFS6, UQCR10, PRKN, NDUFS3, UBE2G1, ATP5PF, NDUFA3, ADORA2A, CYCS, NDUFA9, NDUFC1, NDUFB7, MT-ND6, SDHB, MT-ND3, UBA1, APAF1, NDUFB3, NDUFA12, PRKACB, COX5A, ADCY5, LRRK2, NDUFB6, PINK1, SDHC, SNCA, VDAC1, NDUFB1, UQCRH, UBB, DRD1, NDUFA2, MT-ND4, UQCRC2, GNAI2, TH, UQCRHL, COXFA4L2, NDUFV1, UCHL1, NDUFS8, GNAI3, ATP5MC3, NDUFS5, NDUFA13, NDUFA11, SLC25A5, COX4I1, SLC25A31, VDAC3, NDUFA6, NDUFS2, UQCRB, NDUFAB1, CASP3, SLC18A1, COX7A2, SDHA, NDUFS1, UBE2J1, ATP5PO, MT-ND1, NDUFB5, PPIF, ATP5F1B, SDHD, UBE2G2, SEPTIN5, COX7B2, MT-ATP8, UBE2L3, ATP5MC2, UQCRC1, CASP9, COX6A1, COXFA4, DRD2, UQCRFS1, NDUFA5, ATP5F1E, NDUFB2, NDUFS7, MT-CO3, NDUFA7, UBE2J2, ATP5MC1, NDUFA10, UQCR11, SLC18A2, COX7B, COX7C, MT-ND2, HTRA2, NDUFB4, NDUFA1, SLC25A6, COX6B1, GNAI1, GNAL, PARK7, PRKACG, SLC6A3, MT-CYB, SLC25A4, GPR37, COX8A, MT-ND5, CYC1, NDUFB11, UBE2L6, COX6C, COX5B, NDUFB10, NDUFV3, PRKACA, NDUFB8, ATP5PB, UBA7, COX6A2, NDUFS4, COX8C, MT-CO2, ATP5PD, NDUFA8, NDUFV2, MT-ATP6, ATP5F1C, ATP5F1D, MT-ND4L, NDUFC2, NDUFC2-KCTD14, COX6B2, MT-CO1, VDAC2, UQCRQ
Column: 12864_2021_8126_MOESM1_ESM.xlsx-Parkinson-Unnamed_1

Genes (231): UQCR11, ADCY8, GNAS, NDUFAB1, NDUFB4, MTOR, MAPK11, DPF3, COA1, COA7, ADCY4, KLB, NDUFAF6, TSC2, COX6B2, COX5A, ADCY2, TSC1, ADCY9, ARID1B, COX20, NDUFB6, COX6A2, RPS6KA2, ATP5PF, ATP5F1A, HRAS, COX7B, MAPK12, COX6B1, RPS6KB1, MT-ND3, BMP8B, ATP5PD, COX15, MT-ND4L, PRKG1, KDM3A, SDHD, FRS2, MT-CO3, COA4, MT-CO2, NDUFA8, ATP5ME, NDUFB3, COX7C, NDUFS6, ADCY1, RPTOR, PRDM16, MT-ATP6, MAP3K5, COX18, NDUFA12, UQCRHL, COX6A1, MT-ND6, UQCRFS1, UQCRB, RPS6KA1, CPT1A, CREB3, SDHC, PRKACA, ACTL6A, ATP5PO, SMARCD1, UCP1, ACSL4, NDUFS8, ADCY10, ATP5PB, MAP2K3, MT-ND1, COA5, COX17, CREB3L2, NDUFA10, PLIN1, NDUFC1, RPS6KB2, NDUFB1, FGF21, ADRB3, GRB2, CREB5, NDUFS7, UQCRC2, CREB3L4, PRKAB2, ZNF516, NDUFS3, ATF2, NDUFC2, ATP5MF, NDUFS2, KDM3B, SMARCA4, MT-CYB, MT-ND5, COX10, SOS2, PPARG, COX5B, NDUFS1, NDUFB8, NDUFAF1, COA6, NDUFAF2, RPS6, PRKACB, PRKAG2, CPT1B, ACSL1, NDUFAF5, COX4I1, NDUFA3, MT-CO1, NPPB, SDHB, SMARCA2, NDUFA9, COA3, NDUFC2-KCTD14, NDUFV2, UQCRQ, KRAS, CREB3L1, PRKAG1, ARID1A, NDUFA6, COXFA4, NDUFA7, COX7A2, SMARCD3, CREB3L3, NDUFA11, MT-ATP8, RPS6KA3, PRKAB1, NDUFS4, PRKAA2, PPARGC1A, NDUFB11, CYC1, SLC25A20, ADCY5, ATP5MC3, ATP5F1D, ATP5F1E, COX7A1, AKT1S1, ACTL6B, COX19, PRKAA1, PRKAG3, NDUFA13, ACTB, NDUFAF3, KDM1A, PNPLA2, NDUFA5, NDUFV3, DPF1, COX8C, COX4I2, MAPK14, SDHA, PRKG2, NDUFAF7, ATP5F1C, ATP5MG, SMARCB1, ACSL5, ACTG1, ADCY7, NDUFB2, COX11, NDUFB10, SOS1, NDUFS5, SMARCE1, NRAS, LIPE, NDUFB5, CPT2, GCG, CREB1, RHEB, COX8A, RPS6KA6, MAPK13, NPR1, PRKACG, CPT1C, COX7B2, MT-ND2, SIRT6, NPPA, UQCR10, NDUFA2, NDUFB7, ADCY6, UQCRH, ACSL6, COX6C, MT-ND4, CNR1, BMP8A, ATP5MC1, MGLL, SLC25A29, FGFR1, NDUFB9, ATP5MC2, COX14, NDUFA1, NDUFAF4, COX7A2L, COXFA4L2, MLST8, COX16, SMARCD2, NDUFV1, UQCRC1, ADCY3, SMARCC1, SMARCC2, ATP5F1B, ACSL3
Column: 12864_2021_8126_MOESM1_ESM.xlsx-Thermogenesis-Unnamed_1

Genes (199): CLTCL1, UQCRFS1, SIN3A, CREB3L4, ATP5F1B, POLR2J2, ATP5F1D, GPX8, COX7C, DNAH2, SLC25A5, GPX2, UCP1, NDUFS2, NDUFB11, DNAH7, GPX5, UQCRQ, DNAH1, TFAM, NDUFAB1, NDUFB7, ATP5PB, DNAH8, NDUFA2, NDUFS5, PPARGC1A, NDUFV2, NDUFA3, PPARG, NDUFS7, SP1, NDUFS1, COX7B, CASP8, UQCRHL, HDAC1, VDAC2, NDUFB10, POLR2K, DNAH12, COXFA4, COX8C, DCTN1, UQCRC2, EP300, HTT, COX5B, DNAH9, POLR2I, POLR2D, MT-ATP6, TBPL1, DNAH14, SDHB, COX7A2, NDUFB8, COX5A, DNAI2, COX7A1, SLC25A4, NDUFB2, NDUFB5, ATP5MC1, POLR2F, COX6A2, PLCB3, GNAQ, AP2M1, VDAC3, MT-CO2, TP53, DCTN2, NDUFS6, COX6C, ATP5PO, AP2A1, CREB5, POLR2L, TAF4, TGM2, HAP1, DNAL4, COX7B2, CREBBP, CLTC, GPX1, DNAH17, CREB3L2, BDNF, POLR2B, COX8A, COX4I2, TAF4B, MT-CO1, CLTA, GRIN1, POLR2H, DNAH10, POLR2C, NDUFA7, UQCRB, DNAH11, ITPR1, PLCB2, CASP9, REST, PLCB1, NDUFS4, NRF1, DNAI1, DNALI1, DCTN4, ATP5F1A, NDUFS3, CREB3, DLG4, NDUFA10, COX6B1, CASP3, NDUFA13, GRIN2B, CYC1, NDUFV1, MT-ATP8, AP2A2, ATP5F1C, SDHA, COX4I1, COX7A2L, AP2B1, NDUFA1, UQCR11, NDUFA6, NDUFB1, POLR2J, CREB3L1, TBPL2, UQCR10, CLTB, IFT57, COX6A1, NDUFB4, UQCRH, ATP5PF, GPX3, GRM5, DNAH6, POLR2G, NDUFA12, NDUFA9, CYCS, NDUFC1, POLR2J3, ATP5MC2, DNAL1, APAF1, BBC3, SOD2, CREB1, PPIF, COXFA4L2, SLC25A31, UQCRC1, ATP5MC3, NDUFA11, NDUFA8, NDUFC2-KCTD14, GPX6, MT-CO3, NDUFS8, COX6B2, SLC25A6, MT-CYB, SDHC, NDUFB9, DNAH3, VDAC1, NDUFB3, NDUFV3, SOD1, CREB3L3, BAX, ATP5PD, AP2S1, HDAC2, ATP5F1E, NDUFA5, POLR2E, GPX7, POLR2A, RCOR1, TBP, NDUFC2, PLCB4, SDHD, DNAH5, NDUFB6, HIP1
Column: 12864_2021_8126_MOESM1_ESM.xlsx-Huntington_s_disease-Unnamed_1

Genes (133): ATP5MC1, ATP5PF, PPA1, ATP5F1C, ATP6V1E2, NDUFA13, COX7B2, ATP6V1C2, ATP6V1B1, COX11, NDUFS6, LHPP, UQCR11, NDUFB2, UQCRHL, NDUFB3, NDUFA9, ATP6V1B2, MT-CO1, COX17, ATP6V1D, ATP5PO, ATP4A, MT-ATP6, ATP6V0D1, ATP6V1G2, SDHA, ATP5MC2, NDUFA7, MT-ND2, MT-CYB, ATP6V1E1, UQCR10, PPA2, COX6C, UQCRFS1, NDUFC2-KCTD14, ATP5MC3, ATP5F1E, ATP5PD, COX4I2, NDUFS3, ATP6V1A, NDUFA8, ATP5F1D, NDUFS2, NDUFA12, COX5B, NDUFS1, COX7A1, NDUFA6, UQCRC2, NDUFV3, ATP6V0E2, ATP6V0A4, COXFA4, ATP6V0D2, COX6A2, NDUFB8, ATP6V0B, COX6B1, UQCRQ, NDUFB5, COX7B, ATP6V1C1, COX8C, NDUFA11, COX8A, NDUFB7, COX7A2L, MT-ND6, ATP6V0A1, ATP4B, ATP6V1G3, ATP5MG, NDUFS5, SDHB, NDUFB6, SDHD, UQCRB, ATP5F1B, MT-ND3, NDUFB4, COX6B2, NDUFC1, NDUFS4, COX6A1, ATP6V1F, NDUFV2, COX4I1, NDUFC2, SDHC, ATP5PB, NDUFV1, ATP6V1H, MT-ATP8, ATP5F1A, NDUFA1, NDUFB10, ATP12A, COX7C, COX15, NDUFS7, COX7A2, MT-ND4L, ATP6AP1, MT-ND5, UQCRH, ATP5ME, NDUFB11, COX10, NDUFA10, ATP6V0C, MT-ND1, NDUFAB1, NDUFA3, ATP6V1G1, NDUFA2, NDUFA5, CYC1, COXFA4L2, ATP6V0A2, MT-CO2, TCIRG1, ATP6V0E1, COX5A, NDUFB9, MT-ND4, NDUFS8, NDUFB1, MT-CO3, ATP5MF, UQCRC1
Column: 12864_2021_8126_MOESM1_ESM.xlsx-Oxidative_phosphorylation-Unnamed_1

Genes (30): IDH2, SUCLG1, PDHA1, MDH1, CS, FH, MDH2, IDH3B, SUCLA2, PDHB, DLST, SDHC, SDHA, OGDHL, PCK2, SUCLG2, OGDH, ACO1, ACLY, DLAT, SDHB, PCK1, IDH1, DLD, PDHA2, SDHD, IDH3G, ACO2, IDH3A, PC
Column: 12864_2021_8126_MOESM1_ESM.xlsx-TCA_cycle-Unnamed_1

Genes (148): GRM1, NDUFS7, NDUFA8, MAPK8, GABRP, GABRA3, NDUFS1, NDUFA2, MT-ND2, NDUFV2, GABRA4, GNAI2, NDUFB1, GNG13, COXFA4, GABRR2, CACNA1S, ADCY4, NDUFA10, GRM5, NDUFB4, PLCB3, GABRB1, GRIA3, PRKCG, GNB2, NDUFB9, NDUFB6, SLC17A8, NDUFS3, NDUFV1, PRKACG, GNB3, GNAO1, DAGLA, GABRG3, KCNJ9, GRIA1, GNB5, GNAI3, FAAH, MAPK3, GNAQ, DAGLB, GNG7, NDUFC2, GNGT2, ADCY5, SLC17A6, MGLL, GNG12, NDUFV3, PRKCA, MAPK9, ABHD6, MAPK12, NDUFB7, NDUFB8, NDUFB10, KCNJ6, NDUFB3, CACNA1D, MAPK13, GABRG1, PRKACB, GNG10, GABRD, GABRA5, ADCY1, MAPK10, ITPR1, PLCB4, MT-ND4, GNG3, MT-ND4L, SLC32A1, GNB4, NDUFB11, NAPEPLD, CNR1, GABRA6, PLCB1, NDUFS4, GABRR3, NDUFA9, NDUFC1, ADCY3, GABRA1, GNB1, COXFA4L2, GNAI1, NDUFB2, NDUFS8, CACNA1C, NDUFS2, PRKACA, KCNJ5, ADCY8, GABRE, SLC17A7, NDUFA3, GABRR1, GRIA4, GNG5, GABRA2, NDUFA5, NDUFC2-KCTD14, ADCY9, NDUFA11, MT-ND6, NDUFA6, ITPR2, GNG11, NDUFS5, GABRQ, GNG2, ADCY7, PLCB2, PRKCB, GRIA2, MAPK14, NDUFB5, NDUFA12, NDUFA13, ADCY2, PTGS2, ITPR3, CACNA1B, NDUFA7, MT-ND5, MAPK11, RIMS1, MT-ND1, GNG8, GNG4, CACNA1A, ADCY6, MAPK1, CACNA1F, NDUFS6, KCNJ3, NDUFA1, GABRB2, NDUFAB1, GNGT1, MT-ND3, GABRG2, GABRB3
Column: 12864_2021_8126_MOESM1_ESM.xlsx-retrograd_endocannabi-Unnamed_1

Genes (30): PCCB, MCEE, MDH1, PGP, MMUT, CS, DLD, AFMID, SHMT2, HOGA1, ACSS2, HAO2, AMT, ACO1, HYI, HAO1, MDH2, GLUL, ACAT1, ACSS1, PCCA, GRHPR, CAT, GLYCTK, ACO2, GCSH, SHMT1, AGXT, ACAT2, GLDC
Column: 12864_2021_8126_MOESM1_ESM.xlsx-Glyoxylate_and_dicarboxylate-Unnamed_1

Genes (44): CYP4A11, ACSBG1, ADH1B, CYP4A22, ECI1, ALDH7A1, CPT2, ACSL5, ALDH2, ACAT2, HADH, ACSL3, ACADM, HADHB, ACAT1, ACADSB, ADH1C, GCDH, ALDH9A1, ACAA1, ADH1A, ACSL4, EHHADH, ADH6, HADHA, ACSL1, ACOX3, ACSBG2, ADH4, ACSL6, ADH7, CPT1A, CPT1B, ACAA2, ALDH3A2, ECHS1, ADH5, CPT1C, ACADS, ECI2, ACOX1, ALDH1B1, ACADL, ACADVL
Column: 12864_2021_8126_MOESM1_ESM.xlsx-Fatty_acid_degradation-Unnamed_1

Genes (48): DBT, BCKDHB, AUH, BCAT1, HADHB, ACADM, ALDH3A2, ACAT1, IVD, HIBADH, DLD, BCAT2, MCCC1, PCCB, HMGCLL1, HMGCL, AGXT2, MCEE, ECHS1, ACADS, HIBCH, IL4I1, ALDH1B1, ACAD8, HADH, PCCA, HMGCS2, ALDH9A1, ACAT2, MMUT, HMGCS1, ABAT, ACAA2, OXCT2, HSD17B10, EHHADH, BCKDHA, HADHA, OXCT1, ALDH6A1, ACAA1, ACADSB, AOX1, MCCC2, ALDH2, AACS, ALDH7A1, ACSF3
Column: 12864_2021_8126_MOESM1_ESM.xlsx-Valine_leucine_and_isoleucine-Unnamed_1

Genes (68): ALDOB, PKLR, PCK1, GALM, ALDH3B1, GAPDHS, PKM, PGAM2, LDHB, ALDH1B1, PGM1, GPI, ALDOA, DLD, MINPP1, TPI1, ALDH9A1, PGM2, LDHAL6A, GAPDH, ALDH1A3, ADH1C, PGK1, ENO2, PFKM, PGK2, PGAM4, ACSS1, PDHA1, PDHB, ADPGK, ADH4, ENO3, G6PC1, HK3, PCK2, ALDOC, GCK, LDHAL6B, ENO1, PGAM1, ALDH2, ADH6, G6PC3, FBP1, ENO4, LDHC, HK1, ADH7, ALDH7A1, AKR1A1, HK2, DLAT, ACSS2, FBP2, ALDH3A2, LDHA, ALDH3B2, ALDH3A1, G6PC2, HKDC1, BPGM, PFKP, ADH5, PFKL, ADH1A, PDHA2, ADH1B
Column: 12864_2021_8126_MOESM1_ESM.xlsx-Glycolysis_Gluconeogenesis-Unnamed_1

Genes (27): ELOVL7, ACOT4, ACOT1, ELOVL3, MECR, HADHA, PPT1, TECR, THEM5, ECHS1, HSD17B12, ELOVL4, HACD4, ELOVL2, ACOT2, HADH, HACD1, ACOT7, ACAA2, HACD2, HACD3, THEM4, ELOVL6, PPT2, HADHB, ELOVL1, ELOVL5
Column: 12864_2021_8126_MOESM1_ESM.xlsx-Fatty_acid_elongation-Unnamed_1

Genes (86): SLC9A6, COX6B2, MT-CO1, CACNB2, UQCRC2, CACNA1D, CACNB3, TNNT2, ACTC1, TPM1, MT-CO3, COX5A, ATP1A1, COX6B1, COX6C, UQCR10, UQCRH, UQCRHL, FXYD2, COX4I2, CACNG1, CACNG8, ASPH, CACNG3, ATP1B4, CACNA1F, MYH6, ATP1A4, COX7C, TNNI3, CACNG4, MYL2, ATP2A3, ATP1A2, MT-CYB, ATP1B1, CACNA2D4, ATP1B2, MYL3, CACNA2D2, SLC8A2, UQCRC1, CACNA2D1, CACNG5, CASQ2, CACNG6, UQCRB, CACNG7, CACNB4, SLC8A3, MT-CO2, COX7A1, CACNA2D3, MYL4, COX5B, SLC9A1, COX8A, TPM4, ATP2A1, CACNG2, COX6A1, CACNB1, COX4I1, CYC1, TPM2, COX7B2, HRC, SLC8A1, RYR2, COX8C, ATP1B3, TPM3, ATP1A3, CACNA1C, UQCRQ, MYH7, COX7A2L, UQCRFS1, CACNA1S, ATP2A2, COX6A2, UQCR11, TRDN, TNNC1, COX7B, COX7A2
Column: 12864_2021_8126_MOESM1_ESM.xlsx-Cardiac_muscle_contraction-Unnamed_1

Paper: PMC8665548 (part 5 of 6)
